Source: Rummagene, which extracts columns of genes from supplementary tables. Genes are given as human symbols even where the study used another organism, and not in the table's order.

Genes (7): ABCF2, ATM, CYCS, EIF4E, NUP98, SRSF3, TIMM9
Column: 1471-2164-13-S8-S22.nxml--Unnamed_2
Caption: as positives and "←" were labeled as negatives. This process is illustrated in Table **4**  An example demonstrating the construction of the response variable for AUC computationVariable 2ABCF2NOTCH1SFRS3CYCSATM

Genes (5): ABCF2, ATM, CYCS, NOTCH1, SRSF3
Column: 1471-2164-13-S8-S22.nxml--Unnamed_5

Paper: PMC3535696
